Paper: PMC13518574
Source: Rummagene, which extracts columns of genes from supplementary tables. Genes are given as human symbols even where the study used another organism, and not in the table's order.

Column: Supplementaryfile4.xlsx-Sheet2-probes
Genes (345): AASS, ABCC9, ABCG1, ABI3BP, ACAN, ACSS3, ACTA2, ACTG2, ADAMTS5, ADH1B, ADM, ADORA3, ADRB2, AEBP1, AGFG2, AGO4, AHNAK, AKAP13, AKT3, ALK, AMY1A, ANKRD28, ANTXR2, APBB1IP, ARHGAP24, ARHGAP27, ARHGAP45, ARHGEF6, ASB2, ATRNL1, BCL6, BLNK, BPIFB1, BRSK2, C1S, C1orf167, C3, CACNA1C, CACNA1H, CAPN2, CAPN3, CASP4, CBX7, CCDC141, CCDC149, CCDC152, CCDC60, CCDC69, CCL14, CCSAP, CD2, CD33, CD40, CD55, CD59, CD8A, CDH3, CDKN1C, CDSN, CEACAM1, CEBPA, CFD, CFLAR, CHRDL1, CHRDL2, CIITA, CLDN1, CLEC2D, CLIC2, CLU, CNKSR3, CNN1, COL4A6, CPNE6, CRADD, CREBRF, CSRP1, CTXN3, CXCL9, CYBRD1, CYP4B1, CYP8B1, CYSLTR1, DBNDD2, DCN, DDR1, DES, DOCK10, DOCK2, DPYD, DRD1, DSCAML1, EPAS1, EPHX1, ESR2, EZH1, FAM180A, FAM227B, FBXL7, FBXO31, FBXO32, FGD6, FGF7, FGL2, FHL1, FILIP1, FLNB, FLT3LG, FRMD7, FXYD2, FXYD6, FXYD6-FXYD2, GAB1, GABPB2, GALNT14, GAS1, GBP2, GIMAP1-GIMAP5, GIMAP5, GIMAP6, GLB1L3, GMPR, GPCPD1, GPR137B, GRB10, GRIA3, GRID1, GSN, GUCA1B, HDAC9, HERC3, HIF3A, HLA-DOA, HLA-DRA, HLA-E, HNMT, HTR2B, HTR3C, ICAM1, IGFBP7, IGSF9B, IL2RG, IL7, INAFM1, INSR, IRAG2, IRX3, ITGAM, JAK3, JPH2, KCNB1, KCNMA1, KDR, KIAA0040, KIAA1755, KLHL21, KLHL33, LDB3, LEFTY2, LIFR, LINGO2, LMOD1, LOC102724117, LOC105373091, LOC107987042, LOC112267968, LPAR5, LRP10, LRRC2, LRRC7, LRRN4CL, LYPLAL1, LYST, MAFK, MAGIX, MAPK10, MBP, MEF2A, MEF2D, MEGF6, MGAT4A, MLC1, MMP2, MOB2, MPP7, MTHFR, MUC20, MUC5AC, MYH11, NATD1, NCOA7, NDRG1, NFASC, NGEF, NIPAL2, NOD1, NPIPB3, NPIPB4, NPIPB5, OLFML2A, OPCML, OPTN, OXT, P2RX7, P2RY13, PANX2, PARPBP, PCDH1, PCDHGB1, PCMTD1, PCSK7, PDE1B, PDK4, PDLIM3, PDZD2, PEG3, PGM5, PIGR, PIK3IP1, PIK3R5, PILRA, PLAAT4, PLEKHA6, PLEKHH2, PLEKHM1, PLIN4, PLN, PLSCR4, PNRC1, PPP1R3B, PRELP, PRIMA1, PROX1, PRUNE2, PTGIS, PTPRU, PXN, PYDC5, RAPGEF3, RASL11A, RASSF6, RCAN2, RERG, RHD, RIMBP2, RIPOR3, RNF103, RNF19B, RPRM, RUFY3, RXFP2, S100A5, SASH1, SERINC1, SERPING1, SERTM2, SETBP1, SFMBT2, SH3BP5, SH3D19, SHISAL1, SLC12A6, SLC17A7, SLC22A23, SLC25A35, SLC31A2, SLC38A4, SLC44A4, SLC6A20, SLC8B1, SLC9A9, SLCO2B1, SMARCA2, SMPDL3A, SNTG2, SNX33, SORBS1, SOX9, SPACA4, SPARCL1, SPINK13, SPINK9, SPOCK1, SPX, STAC2, STEAP4, STK26, STON1-GTF2A1L, SVIL, SWT1, SYN2, SYNPO2, SYT17, TAGAP, TAGLN, TALDO1, TAS2R41, TBX19, TBXAS1, TCF7L2, TCP11L2, TESC, TFPI, TGFB1I1, TGFBR2, TGFBR3, TGFBR3L, TIMP3, TLR4, TLR5, TM4SF1, TMCC3, TMCO4, TMEM141, TMEM200B, TMEM63A, TMPRSS13, TNFAIP8, TNFSF10, TNS1, TNS2, TPCN1, TPP1, TRHDE, TRIM63, TRIM9, TRPC4, TSC22D3, TSPAN18, TSPAN2, TUSC1, TXNIP, UBASH3A, VAV3, VMO1, VPS37D, VXN, WBP2, WDR17, YPEL2, YPEL3, ZBTB16, ZDHHC14, ZIM2, ZNF831

Column: DataSheet1.csv--gene
Genes (29): A2M, ACTA2, ACTG2, ACTN1, ATP1B1, C19orf33, CAV1, CCDC80, CLU, CNN1, CXCL12, DES, FILIP1L, HSPG2, KCTD12, MCAM, MT1A, MT1E, MT1F, MT1M, MYH11, MYLK, PCDH7, PDLIM3, PTGER3, RSPO3, SMIM22, TES, UCP2

Column: DataSheet2.csv--gene
Genes (29): A2M, ACTA2, ACTG2, ACTN1, ATP1B1, C19orf33, CAV1, CCDC80, CLU, CNN1, CXCL12, DES, FILIP1L, HSPG2, KCTD12, MCAM, MT1A, MT1E, MT1F, MT1M, MYH11, MYLK, PCDH7, PDLIM3, PTGER3, RSPO3, SMIM22, TAGLN, TES
